Paper: PMC11438004
Gene lists read by software from the paper's tables and supplementary files (Rummagene). Names were converted to human gene symbols, whatever the organism studied; row order is not kept.

Column: main.nxml-Table_1-Fault_category
Genes (7): ATP5PF, F2, F3, F5, F7, F8, F9
